Paper: PMC9126685
Source: Rummagene, which extracts columns of genes from supplementary tables. Genes are given as human symbols even where the study used another organism, and not in the table's order.

Column: JIR2022-1584397.nxml--Gene
Caption: and CCR7, and dendritic cell biomarkers (HLA-DPB1, HLA-DQB1, HLA-DRA, HLA-DPA1, CD1C, ITGAX, and NRP1) (**Table 2**)  Correlation analysis between LPCAT1 and biomarkers of immune cells in LIHCCD19CD79ACD8ACD8BCD4NOS2IRF5PTGS2CD163VSIG4MS4A4ACEACAM8ITGAMCCR7HLA-DPB1HLA-DQB1HLA-DRAHLA-DPA1CD1CNRP1ITGAX
Genes (21): CCR7, CD163, CD19, CD1C, CD4, CD79A, CD8A, CD8B, CEACAM8, HLA-DPA1, HLA-DPB1, HLA-DQB1, HLA-DRA, IRF5, ITGAM, ITGAX, MS4A4A, NOS2, NRP1, PTGS2, VSIG4
